Paper: PMC9105701
Source: Rummagene, which extracts columns of genes from supplementary tables. Genes are given as human symbols even where the study used another organism, and not in the table's order.

Column: molecules-27-02843.nxml--Unnamed_0
Caption: calibration curve to determine the concentration of resorcinol in SC samples analysed by CRM. **Table 1**  Calculated reference concentrations in SC for samples analysed by CRMC1C2C3C4C5C6C7C8
Genes (6): C2, C3, C4A, C5, C6, C7
